Paper: PMC5873777
Source: Rummagene, which extracts columns of genes from supplementary tables. Genes are given as human symbols even where the study used another organism, and not in the table's order.

Column: rbccv-33-01-0072.nxml--Unnamed_3
Caption: HMG-CoA reductaseIL-1IL-6mRNANADPHNOOONOROSTNF-alpha
Genes (5): DECR1 IL1B IL6 ROS1 TNF
